Paper: PMC2020476
Gene lists read by software from the paper's tables and supplementary files (Rummagene). Names were converted to human gene symbols, whatever the organism studied; row order is not kept.

Column: 1471-2148-7-146.nxml--SSU_RP_name
Caption: clones containing a putative entire mRNA leader sequence, most of them bear the region 5'-TAATTGAGTAGTTT-**3**  Search of differences in biologically significant sites between chaetognath ribosomal protein isoforms using PrositeSSU ribosomal proteinsS7S8S11S15S16S17S21S25S28LSU ribosomal proteinsL7L15L21L22L27L27aL30L34L35L36L37L38L39
Genes (16): RPS16, RPS19, RPS26, RPS20, RPS18, RPS27, RPS17, RPS15, RPS24, RPS21, RPS23, RPS15A, RPS25, RPS28, RPS29, RPS13

Column: 1471-2148-7-146.nxml--Protein_name
Genes (15): RPL36, RPL22, RPS15, RPS17, RPL37, RPS28, RPL34, RPL39, RPL38, RPL21, RPS16, RPL27, RPS25, RPS21, RPL35
